Paper: PMC5171199
Source: Rummagene, which extracts columns of genes from supplementary tables. Genes are given as human symbols even where the study used another organism, and not in the table's order.

Column: ott-9-7573.nxml--RTK
Caption: 1, glial cell-line-derived neurotrophic factor receptor (RET), and fetal liver tyrosine kinase receptor 3. **Table 1**  IC50 of sunitinib for different tyrosine kinase receptorsFLT3KITRETPDGFR α/βVEGFR1VEGFR2VEGFR3
Genes (6): FLT4 FLT3 KIT KDR RET FLT1
